Paper: PMC12485386
Gene lists read by software from the paper's tables and supplementary files (Rummagene). Names were converted to human gene symbols, whatever the organism studied; row order is not kept.

Column: can-24-3595_supplementary_figure_s2_suppsf2.pdf-0-Unnamed_7
Genes (8): LAMP3, ATP10A, CYFIP2, S100B, PSTPIP2, CD1C, MACC1, PRDM16

Column: can-24-3595_supplementary_figure_s2_suppsf2.pdf-0-Unnamed_8
Genes (8): MSI2, LYZ, LBH, PIGR, LTB, AFF3, ACY3, CA2

Column: can-24-3595_supplementary_figure_s4_suppsf4.pdf-2-CREB3L2
Genes (5): EGR1, CEBPD, ETV5, MAFB, CEBPB

Column: can-24-3595_supplementary_tables_suppst.xlsx-Supplementary_Table_S5-Supplementary_Table_S5_Gene_sets_used_in_this_study
Genes (9): PRKCB, HPGDS, DNAL1, JUN, CSF1R, CD52, CCR6, EPCAM, HPGD

Column: can-24-3595_supplementary_tables_suppst.xlsx-Supplementary_Table_S5-Unnamed_1
Genes (9): HLA-DRA, LYZ, ITGAM, LGALS3, CD14, IL1B, CXCL8, CLEC10A, COTL1

Column: can-24-3595_supplementary_tables_suppst.xlsx-Supplementary_Table_S5-Unnamed_2
Genes (33): ETNK1, PRAM1, CLEC2D, TTC24, CNIH3, DNMT3A, TSPYL1, MEF2A, ZNRF1, HBE1, SP7, TP53INP1, STN1, MB, PLSCR4, PYROXD2, CD7, MAF, GOLGA8A, NEGR1, ABHD4, DPF1, HOXA7, CCDC141, EMID1, CDK6, BDH2, MN1, IGFBP7, IL17RE, ITIH5, CELSR1, AGPAT5

Column: can-24-3595_supplementary_tables_suppst.xlsx-Supplementary_Table_S5-Unnamed_3
Genes (132): BAZ2B, UTRN, CNTRL, MAST3, RHEX, PCNX3, ZMYM4, ARL14EP, RALGAPA2, C12orf75, SSH2, TGIF2, LIMD1, CDKN2D, GNAQ, ARID4A, RABGAP1, SEL1L3, RNF125, GRIPAP1, PALD1, CCDC69, CEP57, USP22, CCDC50, STRN3, BRF1, ELF2, RIPOR1, RBM6, AKAP9, DCK, SLC20A1, STMN1, GNL3, TOP2B, PABPN1, KMT2A, NUCKS1, ATRX, RICTOR, ZNF791, TSPYL4, ZNF24, MYL12A, DSTN, ARHGAP1, RPS6KA3, XRCC5, ANKRD44, AXL, ZNF609, APP, SOX4, INSR, HDAC2, SUPT16H, TBCA, CEP95, UBR3, RUBCN, SNRPD2, UGCG, NMT1, CSF2RB, TCF3, IL10RB, HNRNPH1, LBR, SKIC3, DDB1, LRRFIP1, SYK, JUND, CERK, PLAC8, PCM1, TCF4, JCHAIN, DAPK1, TBL1XR1, TNRC6B, CDC50A, SDK2, NCOA3, RAB11FIP1, UTY, PTPRS, NBPF3, BLNK, IFI16, RPS9, IL17RA, ARL6IP5, PRKCI, ALDH2, USP9Y, DCAF8, DDX24, ZNF106, ITM2C, AKAP10, S100A4, EDEM3, BLTP2, FAM107B, IRF4, CD99, LILRA4, CCAR1, NAA25, PAG1, KCNK17, ZFP36L2, NBPF14, CYFIP2, TUT4, HSP90AA1, PTPRJ, MTA2, GIGYF1, NIBAN1, TSC22D3, NOP56, INPP4A, WDR41, NBPF9, CHD9, TOGARAM1, LUC7L3, DPYSL2, CAT

Column: can-24-3595_supplementary_tables_suppst.xlsx-Supplementary_Table_S5-Unnamed_4
Genes (33): TRPM4, CCR6, SPI1, CCR2, NLRP12, IL12A, LGALS9, GPR183, CCR5, EPS8, CALR, TNFSF18, CCR1, C1QBP, ARHGEF5, CCL5, CXCR2, CCL19, PIK3CG, GAS6, SLAMF1, EXT1, TRPM2, DOCK8, CXCR1, HMGB1, ALOX5, CDC42, SLAMF8, CCR7, ASB2, CXCR4, CCL21

Column: can-24-3595_supplementary_tables_suppst.xlsx-Supplementary_Table_S5-Unnamed_5
Genes (894): GATA6, KIR2DS2, RPS19, PSMA1, ELF1, TKFC, SH2D1A, PRKCE, DDX3X, CD24, C5, IL12A, ITK, CD247, GSDME, FERRY3, TASL, FYB2, NR1H4, TGFB1, FADD, BCR, ZDHHC5, HLA-DRA, MBL2, CCL19, IL12B, POLR3D, CFP, CFHR3, BTN3A3, SLC22A13, RAB7B, CFB, THY1, RC3H1, ERAP1, RAET1G, DUSP3, SERPING1, KHDRBS1, PAK2, GAB2, NFKB1, IL2, CYRIB, DHX9, HLA-DMB, GATA1, TLR8, CNOT7, EP300, FCER1G, PCK1, ZCCHC3, MAP2K6, HLA-DQB1, FCHO1, DCST1, RBM14, EREG, PARP3, ARID5A, PTPRD, HLA-E, BRAF, TOMM70, SNX4, BCL2, PIK3R1, STOML2, RIPK2, SHLD3, VSIG4, TRIL, MAPK9, ITCH, SPNS2, CTLA4, CD5L, A2M, IL6ST, C5AR1, RIOK3, SHLD1, MLH1, CD274, GBP5, BATF, F2RL1, SHLD2, TRIM31, PIK3CD, NLRC5, GCSAML, FCN3, PLA2G5, NAGLU, CACNB3, RNF185, BIRC2, SLAMF1, ICOSLG, FCGR3B, CBLB, HLA-DOB, RIGI, NECTIN2, BMX, CRK, FOXP1, SERPINB9, HLA-DPA1, KRT1, HLA-DOA, GBP1, HLA-DRB1, USP15, PTAFR, APPL1, SPPL2A, GPLD1, IKBKE, TLR6, ADAM8, XCL1, PLA2G3, SMPDL3B, ARG2, MED1, PPP6C, KIT, BCAR1, EIF2B3, PYDC2, LPXN, METTL3, IFNG, CFHR4, IFNL4, SOCS5, LOXL3, NR4A3, ITGAM, GRB2, USP27X, ZBTB7B, RFTN1, CARD9, LILRB1, TBX21, SLC39A10, PPP3CB, BCL6, CD81, ITGB2, CD3G, HMCES, YWHAZ, RAC2, AIM2, CD59, CD79B, LTA, KLRC4-KLRK1, GPR151, CPTP, IL4, SLC15A3, TNFRSF21, NLRC4, CCL5, PIK3R6, WAS, CD300A, CD1A, CLC, UBE2K, ALPK1, IL1R1, FCGR1A, HCK, FCER1A, COLEC11, SLC46A2, ADGRE2, TLR9, KLRC1, PYDC1, EXOSC6, NCF1, C1S, APPL2, GPATCH3, INAVA, DHX58, CD3D, CD74, FOSL2, TNFSF18, TRAF2, CD177, MAPKAPK2, CD28, IL17F, FCGR2B, PRKCZ, NFKBID, IL18, IRAK1, KLHL6, LRRC14, HLA-G, PIANP, RAET1E, TRIM15, TP53BP1, MAP2K4, AP3B1, RAB29, ADA, SPI1, PLEKHA1, ZDHHC18, ULBP3, PRKD2, LIMK1, RIF1, HSP90AA1, SH2B2, PHB1, GBP2, LBP, KLRB1, NDFIP1, PIK3CA, PAK1, VAV1, PYCARD, LYN, SLC15A4, MAP2K7, FKBP1A, CASP8, NLRP3, ZDHHC12, TNF, STK11, WDR41, IFIH1, BTN2A2, PGLYRP1, NEK7, CD200, PUM1, TRAF6, LAG3, LILRB2, KLRC3, SLAMF6, SERPINB4, PELI1, CFHR5, FER, GATA2, SCIMP, CLEC6A, CACTIN, HMGB1, AURKB, FOXF1, TLR10, PRKCH, CLEC4G, CD96, PHPT1, PDE4B, SCARA3, CXCL13, LYAR, TYROBP, AP1G1, NINJ1, PRKCD, EIF2B2, TNFSF13B, ZNFX1, ATG5, EVPL, FOXP3, PRAM1, LGR4, RARA, PGLYRP3, GRAMD4, PYDC5, IL10, OTULIN, NLRP1, IL33, TRIM21, ARRB2, HLA-C, RSAD2, C1R, ANKRD17, PJA2, HAVCR2, MS4A1, STING1, TRAT1, FFAR2, CD40, ASCL2, AHR, FCN1, NONO, FGR, CD4, DTX4, CGAS, HLA-DQA2, IRF1, CYBA, C8A, PRKCB, PTPRJ, CREBBP, PDPK1, IL6, ELANE, PLCL2, VAV2, TICAM2, CLEC12B, SMAD3, SKAP1, GATA3, SPPL3, TREM2, CARD11, HLA-B, NAIP, TNFSF13, PLA2G1B, HPX, CD19, PVR, ARG1, HMSD, P2RX7, SPINK5, MR1, MMP12, PTPRC, MNDA, LTF, BTN1A1, PARP1, PTPN6, STAT2, TRAFD1, UNC13D, PTPN11, EIF2AK4, TEC, CD22, THEMIS2, TRIM5, FLOT2, LAPTM5, ECSIT, PHB2, BCL10, RABGEF1, C3AR1, FYN, KCNN4, RBM47, CD38, FGL1, CNR1, NLRX1, LGALS3, TYK2, PSG9, POLR3G, MATR3, PRKDC, EIF2B5, NPY5R, USP38, LILRA4, EIF4E2, UBE2N, INS, IL4R, NMI, IFNB1, DDX60, GPR33, NSD2, WDFY1, B2M, AKIRIN2, XIAP, NCR3LG1, LIME1, VTCN1, TRIM3, NFKBIL1, COLEC12, C5AR2, GFER, PLPP4, CD200R1, TLR4, MICA, C4BPA, JAK3, NFE2L2, NFATC2, HMGB2, VAMP8, SLC15A2, ISG15, PAXIP1, ATAD5, STMP1, CRKL, PPP2R3C, GPR108, APLF, RPS3, CD86, SLAMF8, HLA-DRB4, IFNK, JAK2, FCGR3A, EIF2B1, IFNL2, MAP3K7, SRC, TRIM62, FCRLB, LAT2, ZBP1, SLC39A6, DNASE2, TLR1, EIF2AK2, UFD1, GIGYF2, BANF1, KIR2DL4, GPR31, KLK5, KMT5C, TICAM1, CD84, C4BPB, CASP1, FUT7, FBXL2, C4B, PSMB4, ACOD1, IL33R, NFAM1, HEXIM1, CLNK, PRKCQ, CR2, TRPM4, IPO5, RELA, IRF7, BAX, BANK1, MAPK1, NCOR2, FCER2, NCR3, HCST, PLCG1, PLA2G6, CMKLR1, IL13RA2, C3, CAV1, USP50, LGALS9, DUSP22, IFI35, NLRP10, PLA2G2D, CR1L, BIRC3, MAPK14, GPR32, PAWR, PRNP, NLRP2B, IL23R, NCKAP1L, PSEN1, ENPP3, LRP8, BTN2A1, GPR17, ECM1, ULBP2, TXK, LILRA2, IL23A, FURIN, GRN, HRAS, FYB1, ERBIN, FPR1, GFI1, NR1D1, TNFRSF14, THEMIS, TFRC, WNT5A, SUSD4, CLEC4D, PTPN1, BTNL8, IL4I1, MYO1G, TLR3, IL18R1, PARP9, HLA-DMA, HHLA2, CLEC4E, FOXJ1, HSPA8, TIFA, ALOX15, STAT5B, KIR2DL1, IL1B, ADORA2B, IRF4, TNIP2, PTPRS, GCSAM, XRCC6, MAP3K1, IDO1, RGCC, CD1B, IRAK3, CEACAM1, OASL, MSH2, PAK3, ZP3, CDC37, TMIGD2, PARK7, IL18RAP, ESR1, MOG, PYHIN1, ENTPD7, SPN, KLK3, RNF135, LAT, MASP2, SFPQ, TRIM56, NPLOC4, LRRC19, TNFSF4, TLR5, DENND1B, LY96, ULBP1, DGKZ, TNFAIP3, CD1C, TBK1, CFD, RNF125, STX7, SUPT6H, IL17A, PPARG, BTLA, TRIM6, SLA2, CSK, LAMP1, MAPK8, TRIM11, EXOSC3, CD80, DRD2, TLR7, FOSL1, LCK, FLOT1, EPHB2, IL7R, BRCC3, FPR2, CLU, IFNL3, IL27, RPS6KA3, CFHR1, MAPK10, CEP63, SYK, CFH, SIRT1, TGFB2, MASP1, S100A14, PTPN2, SLC11A1, PLK2, NAGK, FAM3A, FCGR2A, AGER, CTSS, HSPA1B, LAX1, FZD5, PGLYRP2, PVRIG, PQBP1, TREML4, CR1, VSIR, PLD2, KLRC4, N4BP1, C8G, DAB2IP, IL27RA, IL40, COLEC10, VAV3, IRGM, RAET1L, CD160, OAS1, SAMHD1, INPP5D, STXBP2, IL12RB1, FCGR2C, NOD2, TRIM25, RHBDF2, BTN3A2, PRKD1, HSPD1, PLCG2, SMCR8, PMS2, POLR3F, ZBTB1, RIPK3, SPHK2, CSNK1A1, NR1H3, FGL2, CD8A, CD8B, EPG5, USP17L2, HLA-A, SELENOS, HLA-F, XBP1, TREX1, PDE4D, HLA-DRB5, TARBP2, TLR2, CTSH, BLNK, MFHAS1, MUL1, OTOP1, ADAR, ZNRF1, SIRT2, BTK, KLRD1, SARM1, AKT1, CCR2, CD47, COL3A1, TNIP1, NCR1, ERMAP, BTNL3, IL15, LACC1, HLA-DQA1, IGL, MAPKAPK3, CD1D, LEP, CLCF1, RTN4, C7, C9, REG3G, MEFV, SH2D1B, MARK4, FBXO38, TSPAN6, LSM14A, C1RL, IL21, CLPB, TAP2, PTPN22, ZP4, PDCD1, CASP6, WNK1, FPR3, SPPL2B, PARP14, CD1E, SMAD7, ANXA1, PUM2, USP18, IKBKB, C6, POLR3C, BTN3A1, BTNL2, CD79A, CADM1, SASH3, CFHR2, IL13, CD3E, UBQLN1, NFKBIZ, EZR, SAMSN1, ABL1, HLA-DPB1, MAD2L2, HLX, KLK7, C1QC, AMBP, TYRO3, LCP2, FES, MKRN2, GPX1, JUNB, KARS1, USP29, IRF3, CD55, PPP2CA, MICB, PLSCR1, CRTAM, IFNA2, FCN2, DUSP10, INPPL1, PKN1, YTHDF2, IRAK4, TRIM27, ZNRF4, NLRC3, NFKBIA, PTK2, PIK3AP1, CD276, TRAF3, SVEP1, CD33, TESPA1, IRAK2, MAVS, STAP1, CHUK, LILRB4, CD226, POLR3B, OAS3, UNC93B1, TIRAP, NOP53, YTHDF3, RASGRP1, C1QBP, KMT5B, NLRP6, C2, CACNB4, IL20RB, SEC14L1, CYLD, IFNL1, LRCH4, BTNL9, ADCY7, ATAT1, CD14, PLA2G4A, TNIP3, CCR7, LIPA, SIN3A, RNF31, OTUD4, XRCC5, STAT6, HLA-DQB2, CMTM3, CD8B2, KCNJ8, HRG, TNFRSF1B, RBCK1, C1QA, ATG12, SHB, KLRK1, RAB11FIP2, MYD88, FCRL3, GPS2, APOE, KLRC2, STXBP1, MEF2C, HSPA1A, BLK, CLEC7A, TRIM41, NOD1, SPG21, TTLL12, THOC1, CTSG, TMEM126A, YES1, NR1H2, STX4, C1QB, EIF2B4, PCBP2, CD46, PIGR, MALT1, HLA-DRB3, IFI16, C8B, CFI, CD36, RC3H2, SOS1, HFE, ZAP70, C4A, NLRP4, DHX33, CARD8, BAG6, UBASH3A, ZC3H12A, IKBKG, CD300LF, PSPC1, PGC, BPIFB1, VAMP7

Column: can-24-3595_supplementary_tables_suppst.xlsx-Supplementary_Table_S5-Unnamed_6
Genes (153): GAS6, MAGI2, CD14, ARRB1, PPP3CC, FMR1, TBC1D5, SMPD1, HFE, BCR, FCN1, C2, FCGR2B, DTNBP1, DRD2, GPC3, CBLL1, APOE, CLIP3, GREM1, TSG101, COLEC10, IL15RA, TUB, WNT3A, ANGPT1, WASL, CCL2, CCL21, GH1, BIN1, IL2RB, ANO6, H1-1, HIP1, LMAN2, FCGR1A, APOA2, AHI1, ABCA13, AZU1, NLGN1, PPT1, PPP3CA, NOD2, F2RL1, SERPINE1, CYBA, APOA5, AXL, DAB2, AP2A1, SFTPD, CD47, SPACA3, CD36, PCSK9, SFRP4, SNCA, FCN3, TREM2, SYK, PLCG2, CAMK1D, TULP1, FPR2, CBL, IL1B, ARRB2, APLN, CLEC7A, CCL19, APPL2, MERTK, EGF, NTF3, AP2M1, NCKAP1L, CD300LF, SLC11A1, WNT5A, TNF, EEF2K, C4A, RAB21, APOA1, MYO18A, SIRPB1, PICK1, APPL1, ABCA7, SIRPG, PTPRJ, ANXA2, C4B, COLEC11, TOR1A, MIB1, VTN, AHSG, BTK, INSR, FLOT1, C3, PTPRC, SELE, NEDD4L, RAB31, IL15, SYNE1, IL4, HNRNPK, ANKFY1, MBL2, BICD1, LYAR, LRP1, SOD1, IL2RG, STAP1, FCER1G, CLU, CFP, LDLRAP1, B2M, CAV3, FCN2, APELA, ITGA2, GATA2, CALY, CD151, TFR2, SGIP1, DGKD, DLL1, CALR, VEGFA, IFNG, DOCK2, SIRPA, VPS28, TF, PTX3, CLN3, PLA2G5, SCYL2, CDC42, ATAD1, CD63, PYCARD, RAB27A, LRRK2

Column: can-24-3595_supplementary_tables_suppst.xlsx-Supplementary_Table_S5-Unnamed_7
Genes (493): RPS6KA5, IFNGR2, CMKLR1, CNTFR, KIT, IFNA16, AZI2, PAFAH1B1, BIRC7, CCL11, METTL3, CXCR5, STK39, IFNL2, CARD8, RNF113A, IFITM1, TYK2, SRC, ACKR4, ACKR1, HSPA1A, SLIT3, LYN, YTHDF2, DOK1, IL36R, CCL13, CSF3, BBS2, CCRL2, SLC27A1, IL1R1, LIMS1, NLRC5, OSMR, STAT3, IL3RA, CCL3L3, JAK2, IL15, ZNF675, CSNK2B, H2BC11, PF4, IFNK, IFNA13, STAT6, PXDN, PARP14, CXCL1, PF4V1, TXK, TRAIP, IFNG, AGPAT1, CSF2RA, NR1H4, EXT1, BIRC3, IL7, SOCS5, IKBKE, IL1RAPL2, ADAR, USP29, CCL25, PRKACA, DCST1, IL4, CRLF2, EGR1, IRAK3, TSLP, CXCL13, PTPN1, CXCL5, CIB1, JAK1, IFNA21, TRAF3, PYDC2, TICAM2, ZBP1, TREM2, NKIRAS1, MAPK3, CCL15, CCL20, CXCR6, SAMHD1, CEACAM1, IL17F, OSM, CARD16, CX3CL1, IL6, ZC3H15, TRAF2, IL17REL, PTPRC, EDN1, RHEX, RELA, RNF185, OAS2, IFNA5, UBE2K, CCL1, CPNE1, MKKS, ENTREP1, STING1, IL12A, GFI1, TRADD, CCR4, YAP1, CXCR3, TNFRSF1A, P4HB, TNIP2, RAF1, FADD, VRK2, CCL3, EREG, IL17RB, CCL3L1, MIB2, ACKR3, CCL2, TRIM6, FOXO3, TNFSF11, CXCL8, TNF, CCR9, CNTF, ILK, ACSL1, GSTP1, CCL23, WNK1, PARP9, IL36B, ECM1, IL22RA1, MFAP3, LRP8, CCL21, IL27RA, USP18, NKIRAS2, TNFAIP3, IL13RA2, C1QTNF4, TRAF1, CXCR4, IL34, TRIM65, IL1RN, IL2RG, GIGYF2, MX1, RBM15, IFNA7, TXNDC17, SHARPIN, SOS1, PIAS4, PTPRJ, IFNB1, HPX, HIF1A, SPPL2B, LEP, TRIM56, ACTN4, ROBO1, CX3CR1, PELI3, MAP3K7, IL5, IFNAR1, IL4R, PALM3, CARD14, SIN3A, IL2RB, CCL16, WNT5A, IFNA6, CCL19, TRAF6, MED1, COMMD7, IL20RA, CD70, ADAM17, IL2, GPS2, IL10RB, IL6R, TRIM32, IL22RA2, SPI1, PRKN, NLRP6, AKT1, LILRA4, CXCL12, APPL1, CAV1, EIF4E2, IL1B, RFFL, TMSB4X, IL17RC, PYDC1, KRT18, LSM14A, IRAK1, IL31RA, IL11RA, IFNL1, IFIH1, TNFSF18, SYK, ANGPT1, IL17RE, IL10RA, IL15RA, PTPN6, CCR8, NR1H3, HCK, SPHK1, IFNA17, IRF3, SIGIRR, AIM2, SH2B2, CASP1, CLDN18, IL7R, IFNL3, JAGN1, IL12RB2, TNFRSF11A, IL37, MAVS, XIAP, EBI3, DUOX2, STAP1, IFNGR1, PTPN11, TBKBP1, MST1R, FLT3, IL33, CSF2, TRIM41, ULK1, TRAF3IP2, IRF7, HDAC4, CCL8, CCR3, IL11, PTPN2, AXL, IL12B, CACTIN, CXCR1, BBS4, FOXC1, FOSL1, CASP8, CRLF1, TNFRSF14, PADI2, CSF1R, KRT8, LILRA2, RIPK1, LILRA3, CCL7, CCL18, SPATA2, CXCL10, HSPA1B, TOLLIP, IL18R1, TTLL12, IL5RA, MMP12, CD74, SLC1A1, PPBP, IFNA1, LILRA5, CCL14, IL36G, LILRB4, FZD4, CCR10, OTOP1, BAD, TRAF5, IFNA10, CXCL3, UMOD, APPL2, LILRB2, IL3, RBM47, CNOT7, TNFRSF1B, ISG15, IFNA8, THPO, CXCL2, CXCL11, LIFR, PYCARD, EPO, OAS1, CD24, SIRT1, IFITM2, IL9R, PLVAP, DUOX1, CCR1, TNFRSF17, HIPK1, MAPKAPK2, IL36A, ADIPOR1, IRF1, ADIPOQ, IL12RB1, LILRB1, ACKR2, FCER1G, EDN2, IFNE, IL1R2, GPR35, NR1H2, SPPL2A, MUL1, LEPR, TREX1, USP27X, LILRA1, FER, TNFRSF4, CNOT9, CASP4, TNFRSF18, IRAK4, IL1RAP, CD44, CXCL9, PDGFB, IRAK2, IL17A, CBL, MYD88, SLIT2, PTK2B, SH2B3, XCL1, TANK, IFNW1, XCR1, ADIPOR2, EPOR, PLCB1, AGPAT2, TFF2, IFNA14, CCL5, CCL17, SP100, CCR6, IFNLR1, LAPTM5, STAT1, CCR5, EIF5A, IL6ST, IFITM3, TNFRSF19, PPARG, UGCG, MPL, CCL4, IL13RA1, IFNA4, STAT4, IL36RN, RIPK2, RABGEF1, CDC37, GPR17, YTHDF3, EDA2R, OTULIN, SMAD4, IL18RAP, IFNL4, BIRC2, RRAGA, XCL2, IL20RB, NLRP2B, GHR, NUMBL, IRGM, IL1A, INHBA, RPS6KA4, TRIM44, ST18, NAIP, CSF2RB, CXCR2, F3, STAT5B, IL17RD, TNFSF13B, IL38, F2RL1, CCR7, TNFRSF25, PLP2, CD300LF, TBK1, CSF3R, STAT5A, IL23R, IRF5, OTUD4, PRLR, TP53, MMP8, CCR2, STAT2, FAS, IKBKB, GPR75, IFNAR2, CHUK, MT3, IFNA2, CLCF1, PIAS3, NFKBIA, IL2RA, OXSR1, IL17RA, CCL26, CCL24, PPP2CB, GAS6, OAS3, CD4, CTR9, IL21R, IL33R, CCDC3, IFI27, TNFRSF13C, OASL, WBP1L, CYLD, CTSG, CXCL6, APOA1, CSF1, JAK3, SOCS1, CEBPA, NOTCH1, NFKBIZ, CCL22, IL18, ARG1, GREM2

Column: can-24-3595_supplementary_tables_suppst.xlsx-Supplementary_Table_S5-Unnamed_8
Genes (187): FCGR1A, KIR2DL4, NCR1, CD1D, VAV1, GATA3, CADM1, LILRB1, RAET1E, MAP3K7, IL1R1, MLH1, KLRC2, FOXJ1, PTPN6, SERPINB4, HMCES, CLCF1, EXOSC3, HLA-DRA, SLAMF1, APLF, CD1E, CLEC4G, SH2D1A, CR1, IL12A, LILRB4, HLA-B, PTPRC, KLRC4-KLRK1, KLRC1, PVR, STX7, ZP3, RIPK3, CR1L, TGFB1, LGALS9, FZD5, CD46, IL10, THOC1, SUPT6H, TFRC, FCER2, ZBTB1, TNFSF13, RAET1L, P2RX7, MR1, SVEP1, NECTIN2, IL40, KLRK1, C3, IL4I1, CD81, STAT5B, CEACAM1, GFER, ATAD5, CLNK, HAVCR2, ULBP1, TNF, IL18RAP, B2M, HLA-C, HLA-G, IFNA2, CLEC12B, HMGB1, IL4, KMT5B, DUSP22, XCL1, ARG1, SLAMF6, TRPM4, PPP3CB, CD40, HSPD1, FBXO38, PIK3R6, CD96, TRAF2, IL1B, TNFSF4, KLRD1, SPN, PAXIP1, TRAF6, C4BPA, CD28, AHR, SHLD2, AGER, MICB, TREM2, HLA-DRB1, ULBP2, MSH2, CCR2, DENND1B, NCR3, FUT7, HPX, SMAD7, IFNB1, IL21, RAET1G, PARP3, ARID5A, IL2, IL20RB, MALT1, MAD2L2, NCKAP1L, HLA-E, CR2, RIF1, PRKCZ, WAS, HFE, SHLD3, SHLD1, KLRC4, KMT5C, LTA, HLA-A, NLRP3, BCL6, EXOSC6, CLC, FOXP3, IL6, HLA-F, CD1A, FADD, SLC22A13, CD226, NSD2, LAG3, CD1B, C4BPB, IL23R, CRK, RASGRP1, MICA, HLA-DRB3, IL23A, NOD2, NDFIP1, IL18, IL12B, TAP2, CD160, ULBP3, IL18R1, LEP, FCGR2B, PMS2, CRTAM, TNFRSF1B, CD55, SLC15A4, TBX21, KLRC3, SH2D1B, RSAD2, CD1C, ARRB2, IL12RB1, IL7R, LAMP1, SUSD4, TP53BP1, CYRIB, AP1G1, BTK, SASH3, IL27RA, STAT6, CD80, SERPINB9, KLRB1

Column: can-24-3595_supplementary_tables_suppst.xlsx-Supplementary_Table_S5-Unnamed_9
Genes (88): CACTIN, SAMHD1, IFNA8, TYK2, USP18, IFI27, OAS2, IFNA16, TBKBP1, USP27X, IFITM3, NLRC5, ISG15, RBM47, IRF7, USP29, IFNAR1, HDAC4, TRIM41, TBK1, IFITM2, PTPN11, IFNW1, MYD88, DCST1, MX1, IRF3, SMPD1, OAS3, STING1, FADD, IFNA10, PTPN2, CNOT7, IKBKE, IFNK, SIN3A, STAT1, MMP12, IFNA6, STAT2, IFNAR2, IFNA2, ZBP1, WNT5A, IFNA4, MAVS, IFIH1, CDC37, TREX1, IFNA7, METTL3, MUL1, ADAR, IFITM1, TTLL12, IRAK1, IFNA21, LSM14A, PTPN1, IFNA5, JAK1, TRIM6, EIF4E2, SP100, TRAF3, IFNB1, TRIM56, IFNA14, SHMT2, PTPN6, GIGYF2, AZI2, YTHDF3, CH25H, IFIT1, RNF185, SHFL, OAS1, SETD2, YTHDF2, IFNA13, IFNE, TANK, IFNA17, UBE2K, TRIM65, IFNA1

Column: can-24-3595_supplementary_tables_suppst.xlsx-Supplementary_Table_S5-Unnamed_10
Genes (163): PSMB10, TNRC6A, CAT, HSPA4, CAMK2G, PSMB9, PSMD9, ELOB, ANAPC5, HSPA6, PRDX3, LAMTOR1, HSPA1A, ATR, CHMP3, CHMP2A, RB1CC1, PRDX5, CDKN2D, NUP210, RPA2, ST13, CCS, HSPA1B, PSMA1, BAG3, WDR45, BAG5, CABIN1, RPS19BP1, PSMB2, EED, TNRC6B, PSMC3, UBC, MINK1, HSPH1, PSMD8, NFKB1, GSK3B, BAG1, MDM4, ANAPC16, PRDX2, PSMD3, ANAPC11, TNIK, MAP1LC3B, DYNLL2, DNAJB6, CITED2, HSP90AB1, PRDX6, ATOX1, HIKESHI, GABARAP, PSMC5, TINF2, PSMB3, PSMB1, CXCL8, GABARAPL1, RANBP2, MAPKAPK3, RPS27A, DNAJC2, PSMA5, ATM, TFDP2, DNAJB1, PSMD14, TXN2, ATG14, CCAR2, PSMD13, PSME2, P4HB, HSPA8, RPS6KA1, CHMP7, RBX1, HIF1A, UVRAG, PSMA2, CDKN2C, GABARAPL2, FOS, ATG4D, ATG5, EHMT1, CHMP2B, HMGA1, DYNLL1, UBE2D1, CEBPB, EEF1A1, MTMR14, CHMP4A, JUN, ELOC, UBE2D3, PSMD12, CDK4, UBE2D2, CYCS, TNRC6C, PSMF1, VCP, ATG12, WIPI2, PSMD7, SOD1, PSMB6, TXN, RBBP4, CDC26, RHEB, PRDX1, PSMA3, HSF1, KDM6B, GPX1, RPS6KA3, UBB, PSMC1, PSMA7, EHMT2, HSPA5, TERF1, LAMTOR4, STAT3, PSMD6, CDK6, HSP90AA1, PSMD2, YWHAE, GSTP1, CREBBP, ETS1, LAMTOR5, LAMTOR2, VHL, RELA, RPA3, PSMA6, NCF1, ATG3, CYBA, TERF2IP, PSMB8, TPR, UBA52, PSME1, SEM1, HSBP1, PTGES3, MAPK1, PSMA4, PSMC4, FKBP4, CDKN1A, MAP2K3, PSMC6
